Paper: PMC8044856
Source: Rummagene, which extracts columns of genes from supplementary tables. Genes are given as human symbols even where the study used another organism, and not in the table's order.

Column: DataSheet_1.xlsx-s1-Unnamed_1
Caption: (V1/BL). Two-way hierarchical cluster analysis of the top genes correlating with responder status ( **Supplementary Table S1**)  Click here for additional data file
Genes (180): ACTB, ACTG1, AGPAT2, AHSP, AKAP17A, AKIRIN1, AKIRIN2, ALDOA, APBB1IP, APOBEC3D, ARF4, ARF5, ARHGAP30, ARL2, ARPC4, ARRB2, ATG4B, ATXN3, ATXN7L3, AXIN1, BCL3, BHLHE40, BMP6, BOLA2, CAMK2G, CAPZB, CASP5, CBX4, CBX5, CBX7, CCDC34, CCNB2, CD151, CD1D, CD68, CD93, CDC20, CDC42, CEBPA, CEBPB, CEBPD, CENPM, CHI3L2, CIDEB, CISD1, CKS2, CLEC2B, CLPTM1, CNN2, CNPY3, CSF2RB, CTNNA1, DAZAP2, DUSP1, DUSP6, EFHD2, EID2, EIF4A1, ELOB, ENO3, EP300, ERF, ERGIC1, ERP29, FAM110A, FBLN5, FCGR1A, FERMT3, FGR, FKBP1A, FOS, FRAT1, G6PD, GINS2, GRB2, GSDMB, GSTA5, HBD, HBE1, HEMGN, HLA-DRB4, HMOX1, HNRNPK, HNRNPL, IFI27L1, IFNGR2, IGFBP7, IKZF3, IL6R, JUNB, KEL, KLF10, KLF2, LAMP2, LILRA3, MAEA, MAPK8IP3, MARCKSL1, MGAT4B, MRPL22, MRPL27, MT1E, MYL4, MYL6B, NCF1, OAS1, OAZ2, OSTF1, PAFAH1B1, PAFAH1B3, PDPK1, PECAM1, PGAM1, PGAM4, PLEKHB2, POLR2C, POMC, PPP1R18, PRKAG2, PTPRE, PTTG1, PTTG1IP, RAB31, RAB37, RAB5C, RAF1, RAP1GAP2, RARA, RASGRP2, RASSF5, RBM23, RELA, RFC4, RGS19, RHOQ, RILPL2, RNF146, RPA3, RPL12, RPL14, RPL27, SDF4, SERPINA1, SERPING1, SH2B3, SKAP2, SLC15A4, SLC39A1, SLC40A1, SLC45A3, SNN, SON, SOS1, SP100, SPG21, SPI1, SRC, STK40, SUSD6, TBC1D10A, TBXAS1, TCIRG1, TNFRSF13B, TRADD, TRIM10, TSC22D3, TSPAN14, TSPO, UNC93B1, VPS13C, VPS37C, VWF, WDR1, WDR45B, WIPI1, XAF1, ZFAND3, ZFP36L2, ZMIZ1, ZNF182

Column: DataSheet_1.xlsx-s2-Table_s2_Visit_1_HR_vs_LNR_Top_Differentially_Expressed_Genes
Caption: (V1/BL). Two-way hierarchical cluster analysis of the top genes correlating with responder status ( **Supplementary Table S1**)  Click here for additional data file
Genes (328): ABCF2, ABLIM1, ACACB, ADCY7, ADORA2A, AHSP, AKIRIN1, ALAS2, ANKRD16, ANO9, AP1G1, AP3D1, API5, APOBEC3D, ARF4, ARID1A, ARID5A, ATG9A, ATP6V0A2, AUTS2, AZIN1, BABAM2, BCL2L1, BCS1L, BLOC1S6, BPGM, BTBD1, CACNA1I, CALHM6, CANX, CAPN15, CAPN3, CASP8, CCDC88B, CCL3L1, CCL3L3, CCL4L1, CCNYL1, CD1D, CD47, CD79B, CD8A, CDK11A, CDK11B, CEACAM3, CERT1, CHI3L2, CHN2, CIAO3, CLEC7A, CMTM2, COL6A2, CORO1B, CPEB4, CPNE1, CRELD1, CSNK1A1, CTDSPL2, CTNNB1, CTSB, CTSL, CUL9, CX3CR1, CXCL10, CXCR5, CYBRD1, CYP4V2, CYTH2, DAZAP2, DCAF12, DDX24, DDX49, DEF8, DGKA, DGKD, DHPS, DIPK1A, DNAJB6, DPEP2, DPM3, DPP9, DPYSL2, DUSP1, DUSP11, DUSP22, DYNC1H1, DYNLRB1, DYRK2, ECI1, EDARADD, EGLN2, EI24, EID2, EIF6, ELOB, ENO2, EPB42, EPHA1, ERGIC2, EXOSC5, FAHD2B, FAM117B, FASLG, FBXO28, FCGBP, FHIP2B, FIS1, FOXO3, G3BP1, GCH1, GFUS, GHITM, GLUD1, GMPR, GPHRA, GSDMB, GTF3C5, GYPB, GYPE, H2AC6, HAGH, HAVCR2, HBD, HBE1, HBM, HEMGN, HINT3, HIP1R, HLA-C, HLA-DOB, HMGB1, HNRNPH1, HNRNPK, HPS3, HSD17B12, HSD17B8, ICE2, IFIT1B, IFNAR2, IL2RB, IL4R, IL6R, INPP5K, ITGB1BP1, ITM2C, KCNG1, KCNMB1, KIF5B, KLF10, KLRC2, LBR, LCK, LGALS8, LINS1, LST1, LTA4H, LYPLA1, MAFB, MAN2C1, MAP3K14, MCTP1, MED20, MED28, MKRN1, MKRN2, MMD, MOB3C, MPEG1, MPP1, MRPL53, MRPL9, MRPS15, MSL3, MTA3, MTFP1, MTMR11, MUC6, MYL4, MYL6, NAAA, NBL1, NFAM1, NMI, NOAZFP, NOC4L, NQO2, NR1D2, NRDC, NRIP1, NUCKS1, NUDT2, OAS1, OSTF1, OTUD4, PAM16, PASK, PBXIP1, PCBD1, PCED1A, PHACTR4, PHF14, PHF3, PIGM, PIP4K2A, PLCG1, PLD2, PLEC, PLEK, PLEKHJ1, PLPBP, PMF1, PNOC, POLE3, POLL, POLR2C, POMC, PPP6R1, PRDM2, PRDX6, PRKAG2, PRKCZ, PSMB9, PSMD4, PTPN7, PTPRE, PUSL1, RAB29, RAB2B, RAB4A, RALGAPA1, RANBP10, RAP2A, RBMS1, RELB, RIC8A, RNF123, RNF144B, RNF150, RNF213, RNF31, ROPN1L, RPL32, RRM1, RTBDN, SAMSN1, SCAMP1, SEC11A, SEC22B, SELENBP1, SERINC3, SERP1, SGTA, SH2D1B, SH3RF3, SHTN1, SIGMAR1, SLC25A39, SLC30A5, SLC39A1, SLC40A1, SLC6A8, SLC71A1, SNCA, SNRNP200, SNRNP27, SNRPC, SNTB1, SNU13, SON, SP4, SPG21, SPNS3, SPTAN1, SREK1, SRSF3, SSH3, SYS1, TBC1D20, TBC1D22B, TBC1D3I, TBCB, TCP1, TDG, TENT5C, TFEB, TIA1, TICAM2, TMC6, TMED2, TMEM106B, TMEM167B, TMOD1, TNF, TNFRSF13B, TNFRSF8, TNS1, TPI1, TPM3, TRAK2, TRAPPC5, TRIM10, TSC22D2, TSEN15, TSPAN14, TTLL12, TUBGCP6, U2AF1, UBE2O, UBR4, UFM1, UHRF2, UNC45A, VAMP7, VPS13D, WASHC4, WDR45B, WWC3, WWP2, YIPF5, YJU2, YTHDC1, YWHAH, ZDHHC19, ZNF182, ZNF333, ZNF341, ZNF586, ZP3
